Paper: PMC8340036
Gene lists read by software from the paper's tables and supplementary files (Rummagene). Names were converted to human gene symbols, whatever the organism studied; row order is not kept.

Column: v1.xml-Table_1-Genetic_information
Genes (7): TTR, TRPV4, MFN2, AARS1, NEFL, PMP22, SPTLC2
